Source: Rummagene, which extracts columns of genes from supplementary tables. Genes are given as human symbols even where the study used another organism, and not in the table's order.

Genes (8): ARMC8 COX4I1 CYRIA IRF1 RABL3 SAV1 SLFN12 TTC12
Column: pone.0105522.s006.xls-SETDB1-Unnamed_1; pone.0105522.s004.xls-SETDB1-Unnamed_1
Caption: transcription factors, File S5 (positive, for top 72 which are known transcription factors) and **File S6**  Supporting Results, Predicted targets, for potential regulators from list of top 72 potential regulators that are transcription factors, negative regulation. (XLS)  Click here for additional data file

Genes (67): ABR ADCY2 ANAPC4 ANKRD12 ANKRD36 AP4E1 ATXN1 BACE1 BMERB1 CBX7 CCDC191 CDKL1 CERT1 CFAP70 CHD2 COG6 COL21A1 COL4A5 CRTAP CYSLTR1 DCP1B DENND2B DNAJB14 DOCK1 DUSP6 ELF2 FZD7 GPC4 HERC1 HLF HSD17B4 IRAG1 KLRB1 LARGE1 LPP MBTPS1 MTR NFIA NKTR OS9 PARP6 PCSK7 PHF3 PTPRA RNPC3 ROBO1 SESN1 SIDT2 SIN3A SNX14 SORL1 SOS2 SPART SPMIP4 STX12 TCERG1 TCF12 TOPORS TSHZ2 TTC3 TUBGCP5 USP48 WDR27 ZBTB20 ZBTB4 ZFP37 ZNF423
Column: pone.0105522.s006.xls-YWHAZ-Unnamed_1

Genes (67): ABI2 ADGRB2 AFMID AGRN AHCY AJUBA AP4M1 ARHGAP1 ATOSA ATP8A2 B4GALT3 CRELD1 CSNK1A1 DKC1 E2F3 HDHD5 ILF3 IMPDH2 IPO4 KCNG3 KLK12 KPNB1 LMNB1 LMNB2 LRIG1 LRRC75A LYSMD1 LZTFL1 MARCKSL1 MCM2 NUP210 OCLN ONECUT2 PCGF1 PCSK6 PDCD2L PDCD6IP PEX10 PKN1 PSMC5 PUS7 QTRT1 RAB6B RALGPS1 RPL35 RPS15 RPS19 RRS1 RSAD1 SIAH2 SLC24A1 SLC5A6 SSRP1 SURF2 TBX1 TESMIN TMEM45B TMEM97 TMEM9B TOPBP1 TRPV1 TTLL12 UCK2 VAX2 VCP VKORC1L1 ZBED4
Column: pone.0105522.s006.xls-HSBP1-Unnamed_1

Genes (311): ABAT ABHD10 ACSL4 ACSM3 ADAM9 ADH5 ADK AEBP2 AIF1 ANAPC13 ANKRD29 AOAH AP1S2 API5 ARHGAP15 ARL14EP ASCC1 ASNSD1 ATE1 ATG3 ATIC ATP6AP2 ATP6V1B2 ATP6V1E1 ATXN10 B2M B3GNT2 BBOF1 BBS7 BIRC3 BLVRA BRD7 BTBD10 BTD BTK C14orf119 C1R CASP4 CCDC6 CCNG1 CCNH CCNT2 CD163 CD59 CDC50A CFAP68 CHCHD2 CHCHD3 CHIC1 CLEC4A CMAS CMTM6 COMMD1 COPS2 COPS8 COPZ2 CORIN CPA3 CPQ CPVL CSNK1G3 CTSG CYB5B CYLD CYP24A1 CYRIA DAD1 DCN DCTN3 DDIT4L DDX1 DDX24 DDX3X DDX5 DHRS7B DHRS9 DHX15 DNAJA1 DNM1L DPEP2 DPH6 DUS4L DYNC1I2 DYNC1LI1 DYNLT1 EEA1 EIF2S1 EIF4A2 EMP1 ETF1 EXOC2 FAIM FAS FBXL4 FBXO3 FEZ1 FOLR2 FRY FSTL1 GDI2 GET1 GFM1 GFM2 GHITM GIMAP5 GLUD2 GM2A GOLGA7 GOLT1B GPM6B GPR65 GSTA4 GTF2H1 GTPBP8 GYG1 GZMA HACD4 HAT1 HBS1L HCLS1 HDC HIGD1A HLA-DMB HLA-DPA1 HLA-DRA HNRNPLL HS3ST2 HS3ST3B1 HSD17B12 HSD17B4 HSPA8 IDE IFIT5 IL13RA1 IL13RA2 IL15 INPP5D IRF8 ITFG1 ITGA4 ITGAM ITGB2 ITM2B KARS1 KBTBD3 KIT KLB KPNA1 LAP3 LHFPL2 LMAN1 LMO3 LRRC49 LSAMP LSM3 LYZ MAD2L1BP MAN1A1 MBTPS2 ME2 MFAP1 MLH1 MORF4L1 MRFAP1 MRPL46 MRPL50 MRPS31 MS4A4A MS4A6A MTCL1 MTIF3 MTM1 MTRES1 MYCBP2 MYOF NAGK NANS NCKAP1L NCOA4 NDUFA6 NEDD4 NFYB NGRN NOAZFP NPM1 NRBF2 NSUN3 NUP37 OSBP OSTF1 PAFAH1B2 PARP9 PCGF5 PCMT1 PDCD6IP PI4K2B PIN4 PKD2 PKD2L1 PLA2R1 PLCG2 PLEKHB2 POLR2B POLR3K PON2 PPA2 PPIF PPP4R3B PRDX4 PRNP PSAP PSMA1 PSMB5 PSMB8 PSMC3 PSMC6 PTGER4 RAB1A RAB23 RAB27A RAB32 RAB5A RAB8B RABL3 RAD17 RAP1GDS1 RARRES2 RASA1 RBX1 RHOA RIOK2 RIOX2 RNASE6 RNF20 RPL21 RPL36AL RPS27L RRM2B RTN4IP1 RWDD1 SACK1B SACS SAMD9L SAMSN1 SAP18 SC5D SCO1 SCRN3 SGCE SH2D1A SIGLEC1 SLC30A5 SLC35F2 SLC66A3 SLC9A9 SLFN12 SMARCA5 SMC2 SNAPC5 SNX10 SNX2 SRBD1 SSBP2 ST13 STAM2 STX11 STX7 SUB1 SUCLG2 TAFA2 TAGAP TBC1D7 TBK1 TCEAL1 THUMPD3 TIGAR TIMM23 TLR2 TLR3 TM2D2 TM9SF2 TMED2 TMEM47 TMEM86A TNPO1 TOMM70 TOR1A TSPAN32 TXNRD1 TYROBP UBE2V2 UBLCP1 UBR1 UCHL3 UMPS USP12 USP25 USP8 VCL VPS26A VRK2 WAPL WBP4 WDR36 WDR44 XRCC5 YAF2 ZMYND8 ZNF189 ZNF595 ZSCAN31
Column: pone.0105522.s006.xls-POGZ-Unnamed_1

Genes (23): ABI2 ARHGAP35 BRD8 DDAH1 DRC3 EML2 EPB41L5 IKBKB KANSL3 KIF13B LIMD1 LNX1 LRATD2 LURAP1L MPDZ PTK2 PTPN13 SUMF1 SYBU THTPA TNFAIP1 TRERF1 TRPS1
Column: pone.0105522.s006.xls-NFATC3-Unnamed_1

Genes (15): ATP2B4 CBY2 CDH3 CPAMD8 EPHB6 FUT4 GPRC5B HLA-F ITGA1 ITGA5 ITGB3 PGAP4 PPM1M PSMB10 PTGFRN
Column: pone.0105522.s006.xls-E2F5-Unnamed_1

Genes (24): ACSL1 AGTPBP1 DNM1 DSG2 ECT2 FBL GATAD2A IMPDH1 KIF11 MEX3C MRE11 NFKB2 POLD3 PYCR3 RMI2 S100A7 SLC52A2 SMARCA4 SNX8 TAF2 TNR TSNARE1 TTC27 URI1
Column: pone.0105522.s006.xls-SMAD5-Unnamed_1

Genes (22): CD44 CYB5B CYLD DYNLT1 ERCC5 FBXW7 GLG1 LY86 MYCBP2 NFAT5 PAN3 PIAS1 PIP5K1B POU6F1 QRICH2 REEP5 RPL34 SAP18 SCRN1 TMEM87A UBR1 VPS13C
Column: pone.0105522.s006.xls-ARNT-Unnamed_1

Genes (14): ADAR CENPF DARS2 FAM20B HMGB2 ILF2 INVS NABP2 OSBPL8 PPP2R5D RBBP8NL SCAND1 WDR76 XYLB
Column: pone.0105522.s004.xls-MED4-Unnamed_1
Caption: be found in File S3 (positive, for top 30 that are not transcription factors), **File S4**  Supporting Results, Predicted targets, for potential regulators from list of top 30 potential regulators that are not transcription factors, negative regulation. (XLS)  Click here for additional data file

Genes (11): ADIPOR2 AP2A1 BCAN CUL7 EEIG1 GPC1 GRB2 SEMA3F SIL1 SLC5A10 TNFSF14
Column: pone.0105522.s004.xls-DDX10-Unnamed_1

Genes (12): CRBN EGR3 EMC3 LPXN MERTK PLAAT3 RAD21L1 SLC35F2 TNFAIP3 TRAPPC9 YIPF5 ZNF136
Column: pone.0105522.s004.xls-BCL9-Unnamed_1

Genes (68): A2M AASS ACVR1 ANKRD50 ANXA11 APCDD1 ATOH8 BCKDHB BMERB1 BMPR2 CAV1 CAV2 CCDC80 CD63 COL6A3 CREBRF CRIM1 DCN DISP1 EIF4E3 ELF1 ERBIN FAM13B FBLN5 FBN1 FRMD6 GLDN INTS3 LANCL1 LRRC49 MAN2A1 MBNL2 MEIS1 MN1 MPHOSPH8 MTURN PALLD PCCA PCNX2 PDGFC PDZRN3 PHLDB2 PJA2 PKD2 PMEPA1 PMP22 PPA2 PRKAA1 PRKD3 PTPN21 RAI2 RCOR3 RNF10 ROCK2 SENP6 SH3PXD2A SLC25A12 SMAD7 STXBP5 TCF7L2 THBD TLE4 TOMM7 TRIM38 UBQLN2 YPEL5 ZBTB4 ZZEF1
Column: pone.0105522.s004.xls-AZIN1-Unnamed_1

Genes (6): ESRRG ITGA6 MBNL2 NT5DC1 PODXL PON2
Column: pone.0105522.s004.xls-PTDSS1-Unnamed_1

Genes (17): BAZ2B BBS4 BRWD1 CALCOCO1 CASZ1 CBR4 CFAP70 CFAP91 CPEB2 DUSP4 MLPH PER3 PHYHD1 PKP4 TBX3 THEM4 TSGA10
Column: pone.0105522.s004.xls-AARS-Unnamed_1

Genes (5): CCNH PARP6 SGTA SLC27A4 TTLL3
Column: pone.0105522.s004.xls-TBCE-Unnamed_1

Genes (12): BOC CD99L2 CRTAP EGR1 FZD7 GNB3 JAM3 LARP6 LIMS2 PDZRN3 RTL6 STAC
Column: pone.0105522.s004.xls-RIPK2-Unnamed_1

Genes (70): ACACB AIM2 APOBEC3G ATP10D BCL11A BIN2 BNIP3L CAMK2G CCL2 CCL5 CD180 CD40 CHRM1 CHST11 CSTA CTSZ DNAJC8 DUSP2 EPSTI1 ERCC5 ETFB FOSB FUT4 GABRE GBP1 GBP3 GBP4 GBP5 GIMAP7 GSTM2 HLA-E HLA-F HTRA4 ICOS IFIT5 IL10RA IL7R ITM2C JAML KCTD14 LAMP3 MAGED2 MAGI2 MEIS2 MFAP4 MPPED2 NPTN P3H2 PARVG PDGFC PINX1 PNOC PRKCQ PSMB9 PTPN22 RBMS3 RRAS RSPO3 RTCA SLAMF7 SLC22A17 SP140 SPOCK3 SYT7 SYTL3 SYTL4 TAP1 TMEM52B TNFRSF10D TTLL7
Column: pone.0105522.s005.xls-HSPB1-Unnamed_1
Caption: not transcription factors, File S4 (negative, for top 30 that are not transcription factors), **File S5**  Supporting Results, Predicted targets, for potential regulators from list of top 72 potential regulators that are transcription factors, positive regulation. (XLS)  Click here for additional data file

Genes (141): ACBD4 ACLY ACVR2B AKAP8L ATN1 ATP9A BCOR BPHL BRD4 BRIP1 BTNL2 C6orf136 CACNB3 CAD CAPN10 CASC3 CASP2 CBX1 CCNB2 CHRNE CIZ1 CMTM8 CNNM3 CNOT10 CTBP1 DAZAP1 DLG3 DYRK1A EEF2K EHMT2 EIF4E2 EMSY EP400 ERBB2 GCN1 GRB7 H1-10 HDAC4 HIP1R HMBOX1 HMGA1 IFT140 INCENP IRX3 ITPR3 JRK KANSL1 KCNK4 KHSRP KIF11 KMT2A L2HGDH LHX1 LRP5 MAPK15 MLLT1 MMP17 MORC2 MSH2 MSH6 MTA1 MYO9B NR2C2 OGA OGFR OGG1 OPRL1 PACS2 PAICS PAK2 PCMTD2 PHF20 PHTF2 PMS2 POLD1 POMZP3 PPP1R13L PPP1R16A PRLR PRR14 PSMD3 PXK RBM10 RBM12B REPIN1 RITA1 RNF31 RNF44 RTN4R SAFB SH3PXD2A SIGIRR SIX5 SLC13A4 SLC16A11 SLC25A37 SLC2A2 SMAD5 SNAPC4 SOX12 SP1 SRPK2 STRN SUZ12 TAF4 TAPBP TBC1D17 TCF3 TLK2 TNFRSF1A TNK2 TRIO TRPV1 TRRAP TRUB2 TTLL4 TULP3 UBALD2 UBAP2 UGT8 WFIKKN1 WNT3 YEATS2 YY1 ZBTB7A ZDHHC8 ZFYVE19 ZKSCAN1 ZNF142 ZNF395 ZNF500 ZNF573 ZNF592 ZNF605 ZNF646 ZNF668 ZNF704 ZNF71 ZNF746 ZXDC ZZEF1
Column: pone.0105522.s005.xls-POGZ-Unnamed_1

Genes (24): AKT1S1 AP2A2 ATP8B1 BAZ2B BTRC CALCOCO2 CDK17 CRIM1 CSAD DHRS7B FOXP1 GAB3 GLCE KCNE4 KLHL26 LAMA3 MYO3B NOS1AP PILRB RAPH1 STON2 SYTL2 TBC1D19 TMBIM4
Column: pone.0105522.s005.xls-SMAD5-Unnamed_1

Paper: PMC4141782
